Paper: PMC7973277
Source: Rummagene, which extracts columns of genes from supplementary tables. Genes are given as human symbols even where the study used another organism, and not in the table's order.

Column: fonc-11-596290.nxml--PD-1_PD-L1_co-target
Genes (7): CD27 CD276 EGFR LAG3 PDE5A STAT3 TLR9
